Source: Rummagene, which extracts columns of genes from supplementary tables. Genes are given as human symbols even where the study used another organism, and not in the table's order.

Genes (9): ADAMTS14, CUX1, FAS, FASN, GGT1, RHOBTB2, TMEM44, TNFRSF10B, ZNF333
Column: main.nxml--Gene
Caption: associated with soluble TRAILR-2 and 7 SNPs associated with soluble Fas levels in plasma (**Table 2**)  SNPs reaching genome wide association significance for plasma levels of soluble death receptors levelsBETAZNF333GGT1TMEM44ADAMTS14CUX1FASNFASTRAILR2RHOBTB2

Paper: PMC5836474
